Paper: PMC7343470
Gene lists read by software from the paper's tables and supplementary files (Rummagene). Names were converted to human gene symbols, whatever the organism studied; row order is not kept.

Column: aging-12-103316-s001..xlsx-Sheet1-Unnamed_1
Caption: was calculated. The miRNAs-mRNAs pairs with negative correlation were further screened by miRWalk3.0 database (**Supplementary Table 1**)
Genes (246): AAK1, ABR, ACAD9, ADAMTS14, ADAMTS17, ADAMTS18, ADGRL1, ADORA1, AGBL4, ALDH7A1, ANK3, ANKFY1, ANKH, ANKRD18B, ANKRD46, AP4S1, APLNR, ASPNAT, ASTN1, ATP11A, BCAP29, BTN3A3, C12orf76, C4orf50, C6orf132, CABP2, CAMK1D, CAPN8, CASP14, CASZ1, CAVIN2, CDC14B, CDC42BPG, CDCP1, CDH4, CDH6, CDKN1A, CFAP74, CHD3, CHRNA7, CLDN1, CLEC12B, CNIH2, CNKSR3, CNOT12, CNTN4, COG6, COL1A1, COL27A1, COL5A1, COL6A6, CORO2A, CREB1, CST1, CST2, CTNND2, CTNS, DCAF11, DCBLD2, DCTN3, DDX25, DGKI, DHH, DNASE1L3, DOCK9, DPY19L2, DZANK1, EFCAB11, EIF2B2, ELAPOR1, ELK4, EMCN, ENTPD1, EPS8, ERBB4, ESRRG, FAM110C, FAM13A, FAM167A, FAM180B, FAM222A, FAXC, FBXO36, FBXO40, FDX1, FERMT1, FMN1, FRMD5, FRMPD3, FUT3, FZD5, GALNT5, GLIPR1L2, GMNC, GNA14, GPR158, GRHL1, GRIN1, HACD2, HAPLN1, HEXA, HLF, HOMER2, HYKK, IFIT2, IFNA17, IFNA4, IGF2R, IGSF1, IL1RN, INTU, IQCH, ITPR2, KCNIP3, KCNS3, KCTD10, KCTD16, KDM2B, KIAA1191, KIF6, LIPG, LRATD1, LRTOMT, LSM3, LTB4R, LTBP3, LZTS1, MACC1, MATN2, MAVS, MCEMP1, MEIS1, MEIS2, METTL14, MGAT3, MGRN1, MGST2, MISP, MMAB, MMP11, MOCOS, MOK, MPP2, MTHFS, MTMR11, NFIA, NLRX1, NOS1, NOS1AP, NPFFR1, NPHP4, NPR3, NT5DC3, NT5E, NUDT16, OGFRL1, ORAI3, PANK3, PAQR4, PCDH12, PCDHAC1, PCYT2, PDE1C, PI4K2A, PKD2L1, PLA2R1, PLEKHG1, PLEKHG4B, PLEKHH1, PLEKHM3, PLEKHO2, POC1B-GALNT4, PPP1R36, PRICKLE1, PSD2, PSD3, PSG8, PTCHD4, PTEN, PXMP4, RBM15B, RFPL2, RIMKLA, RNF157, RUNX1, RYR1, SCEL, SCN4B, SDK2, SERF2, SERPINA1, SFN, SH3BGRL2, SIRT5, SKAP2, SLC24A2, SLC24A3, SLC24A4, SLC25A42, SLC25A48, SLC26A4, SLC2A12, SLC34A2, SLC38A3, SLC39A3, SLC4A4, SLC6A2, SLC9A7, SOX5, SPATA2, STXBP5L, SYP, SYT8, TCAIM, TGM2, TLCD4, TMEM100, TMEM233, TMEM63B, TMEM67, TNFAIP6, TNFRSF10C, TNK1, TPPP, TRIM47, TRIM7, TRMT61A, TTC39A, TTL, TTYH2, TUB, TUBB3, TYK2, UBA52, UNC5B, UPP1, VANGL1, VIPR1, XKR4, YTHDC1, YTHDF1, ZC3H12D, ZG16B, ZNF280B, ZNF396, ZNF709
